Gene lists read by software from the paper's tables and supplementary files (Rummagene). Names were converted to human gene symbols, whatever the organism studied; row order is not kept.

Genes (20): STAG3 SPATA16 MEI1 SYCE1 MEIOB PLCZ1 DNAH17 DPY19L2 M1AP CFAP69 DNAH8 PMFBP1 SUN5 CFAP44 CFAP43 DNAH1 SYCP3 AURKC ZPBP REC8
Column: v1.xml-Table_3-Gene

Genes (21): SPATA16 M1AP STAG3 PMFBP1 PLCZ1 SYCE1 CFAP44 DNAH17 TEX11 DNAH8 SYCP3 SUN5 MEI1 CFAP43 AURKC REC8 DPY19L2 DNAH1 CFAP69 MEIOB ZPBP
Column: v1.xml-Table_4-Gene

Paper: PMC13607461
